Paper: PMC11089090
Source: Rummagene, which extracts columns of genes from supplementary tables. Genes are given as human symbols even where the study used another organism, and not in the table's order.

Column: CTM2-14-e1678-s001.xlsx-Figure_1D-Unnamed_0
Genes (6): ATM BRCA1 BRCA2 CDK12 MLH1 MSH2

Column: CTM2-14-e1678-s001.xlsx-Figure_2E-Unnamed_0
Genes (5): ATP5ME ATP5MJ COX6B2 NDUFA3 NDUFB1

Column: CTM2-14-e1678-s001.xlsx-Figure_S1A-Unnamed_0
Genes (141): ATP5F1A ATP5F1B ATP5F1C ATP5F1D ATP5F1E ATP5IF1 ATP5MC1 ATP5MC2 ATP5MC3 ATP5ME ATP5MF ATP5MF-PTCD1 ATP5MG ATP5MJ ATP5PB ATP5PD ATP5PF ATP5PO ATP6AP1 ATP6AP2 ATP6V0A1 ATP6V0A2 ATP6V0A4 ATP6V0B ATP6V0C ATP6V0D1 ATP6V0E1 ATP6V0E2 ATP6V1A ATP6V1B2 ATP6V1C1 ATP6V1C2 ATP6V1D ATP6V1E1 ATP6V1E2 ATP6V1F ATP6V1G1 ATP6V1G2 ATP6V1H ATP7A ATP7B ATP8A1 ATP8B1 ATP8B2 ATP8B3 ATP8B4 ATP9A ATP9B ATPAF1 ATPAF2 COX10 COX11 COX14 COX15 COX16 COX17 COX18 COX19 COX20 COX4I1 COX5A COX5B COX6A1 COX6B1 COX6B2 COX6C COX7A1 COX7A2 COX7A2L COX7B COX7B2 COX7C COXFA4 COXFA4L2 CYC1 DMAC2 DMAC2L NDUFA1 NDUFA10 NDUFA11 NDUFA12 NDUFA13 NDUFA2 NDUFA3 NDUFA5 NDUFA6 NDUFA8 NDUFA9 NDUFAB1 NDUFAF1 NDUFAF2 NDUFAF3 NDUFAF4 NDUFAF5 NDUFAF6 NDUFAF7 NDUFB1 NDUFB10 NDUFB11 NDUFB2 NDUFB3 NDUFB4 NDUFB5 NDUFB6 NDUFB7 NDUFB8 NDUFB9 NDUFC1 NDUFC2 NDUFS1 NDUFS2 NDUFS3 NDUFS4 NDUFS5 NDUFS6 NDUFS7 NDUFS8 NDUFV1 NDUFV2 NDUFV3 PPA2 SDHA SDHAF1 SDHAF2 SDHAF3 SDHAF4 SDHB SDHC SDHD UQCC1 UQCC2 UQCC3 UQCR10 UQCR11 UQCRB UQCRC1 UQCRC2 UQCRFS1 UQCRH UQCRHL UQCRQ

Column: CTM2-14-e1678-s001.xlsx-Figure_S1A-Gene
Genes (148): ATP5F1A ATP5F1B ATP5F1C ATP5F1D ATP5F1E ATP5IF1 ATP5MC1 ATP5MC2 ATP5MC3 ATP5ME ATP5MF ATP5MF-PTCD1 ATP5MG ATP5MJ ATP5PB ATP5PD ATP5PF ATP5PO ATP6AP1 ATP6AP2 ATP6V0A1 ATP6V0A2 ATP6V0A4 ATP6V0B ATP6V0C ATP6V0D1 ATP6V0E1 ATP6V0E2 ATP6V1A ATP6V1B2 ATP6V1C1 ATP6V1C2 ATP6V1D ATP6V1E1 ATP6V1E2 ATP6V1F ATP6V1G1 ATP6V1G2 ATP6V1H ATP7A ATP7B ATP8A1 ATP8B1 ATP8B2 ATP8B3 ATP8B4 ATP9A ATP9B ATPAF1 ATPAF2 COX10 COX11 COX14 COX15 COX16 COX17 COX18 COX19 COX20 COX4I1 COX5A COX5B COX6A1 COX6B1 COX6B2 COX6C COX7A1 COX7A2 COX7A2L COX7B COX7B2 COX7C COXFA4 COXFA4L2 CYC1 DMAC2 DMAC2L MT-ND1 MT-ND2 MT-ND3 MT-ND4 MT-ND4L MT-ND5 MT-ND6 NDUFA1 NDUFA10 NDUFA11 NDUFA12 NDUFA13 NDUFA2 NDUFA3 NDUFA5 NDUFA6 NDUFA8 NDUFA9 NDUFAB1 NDUFAF1 NDUFAF2 NDUFAF3 NDUFAF4 NDUFAF5 NDUFAF6 NDUFAF7 NDUFB1 NDUFB10 NDUFB11 NDUFB2 NDUFB3 NDUFB4 NDUFB5 NDUFB6 NDUFB7 NDUFB8 NDUFB9 NDUFC1 NDUFC2 NDUFS1 NDUFS2 NDUFS3 NDUFS4 NDUFS5 NDUFS6 NDUFS7 NDUFS8 NDUFV1 NDUFV2 NDUFV3 PPA2 SDHA SDHAF1 SDHAF2 SDHAF3 SDHAF4 SDHB SDHC SDHD UQCC1 UQCC2 UQCC3 UQCR10 UQCR11 UQCRB UQCRC1 UQCRC2 UQCRFS1 UQCRH UQCRHL UQCRQ
